Paper: PMC9052524
Source: Rummagene, which extracts columns of genes from supplementary tables. Genes are given as human symbols even where the study used another organism, and not in the table's order.

Column: 13075_2022_2779_MOESM3_ESM.docx-0-Unnamed_0
Caption: of 20 points as the cut-off value to stratify groups [9]. Out of the **3**  Additional file 3: Table S3: Serum levels of molecules in SSc patients clustered according to severity of skin involvement
Genes (8): COL1A1, MMP13, FGF1, COL4A1, TIMP1, S100A9, MMP3, MMP12
